Paper: PMC11662038
Source: Rummagene, which extracts columns of genes from supplementary tables. Genes are given as human symbols even where the study used another organism, and not in the table's order.

Column: 10565_2024_9965_MOESM5_ESM.docx-2-gene
Genes (14): AIFM2, CISD1, DNAJB6, EPAS1, FADS1, FTH1, GOT1, HDDC3, MDM4, PARP10, PTPN6, SCD, SLC7A11, TRIM26
